Paper: PMC8616007
Source: Rummagene, which extracts columns of genes from supplementary tables. Genes are given as human symbols even where the study used another organism, and not in the table's order.

Column: biosensors-11-00458.nxml--Coexisting_Substances_1
Genes (8): FUT1, GFER, AQP1, MTG1, C4B, WDTC1, OCA2, SLC25A1
